Paper: PMC12261827
Gene lists read by software from the paper's tables and supplementary files (Rummagene). Names were converted to human gene symbols, whatever the organism studied; row order is not kept.

Column: 40104_2025_1232_MOESM1_ESM.docx-1-Gene_Name
Genes (29): ATXN1L CCNB1 CCND1 CCND2 DNM1L FGF2 IGF1 LAT2 MEF2C MEF2D MFF MFN1 MFN2 MSTN MYF5 MYF6 MYOD1 MYOG OPA1 PAX7 PPARGC1A PPARGC1B SIX1 SLC1A1 SLC1A3 SLC1A5 SLC43A2 SQSTM1 TCF4
